Paper: PMC10235438
Gene lists read by software from the paper's tables and supplementary files (Rummagene). Names were converted to human gene symbols, whatever the organism studied; row order is not kept.

Column: mmc1.pdf-11-SRF
Caption: Supplemental Tables S1–S14 and Figures S1–S4
Genes (15): ARID3A IRF2 ELK4 SRY FEV GABPA ELF5 IRF1 TBP CEBPA NFATC2 MEF2A CREB1 STAT1 SPI1
